Paper: PMC12646010
Source: Rummagene, which extracts columns of genes from supplementary tables. Genes are given as human symbols even where the study used another organism, and not in the table's order.

Column: jvi.01509-25-s0001.pdf-0-Name
Genes (8): NR2F1 FOXA1 FOXA3 PROX1 FOXA2 CREB1 SP1 NR1H4
